Paper: PMC7848955
Source: Rummagene, which extracts columns of genes from supplementary tables. Genes are given as human symbols even where the study used another organism, and not in the table's order.

Column: CPR-54-e12961-s009.docx-1-Assay
Caption: (c) incomplete prognostic or clinical data and (d) a history of other cancers (Figure **S1**)  Table S1‐S4  Click here for additional data file
Genes (14): ADAD1 ATG2B EDF1 GLIPR1 ITK KBTBD4 MSX2 MT1F PDE10A PSG3 RAD51D RBM26 SET TMED3
